Paper: PMC6010780
Gene lists read by software from the paper's tables and supplementary files (Rummagene). Names were converted to human gene symbols, whatever the organism studied; row order is not kept.

Column: CAM4-7-2601.nxml--Symbol
Caption: Cox regression method, and the regression coefficient for each gene was subsequently obtained (Table **1**)  Nine signature genes included in the prognostic modelSLC16A1‐AS1KDM4BMAP2K5SYPMPP1DLX4BOLA3‐AS1HOMEZSTAP2
Genes (7): SYP KDM4B MPP1 HOMEZ DLX4 STAP2 MAP2K5

Column: CAM4-7-2601-s004.xlsx-Sheet1-Unnamed_4
Caption: of 0.05. As a result, a total of 1571 OS‐related genes were obtained (Table **S2**)  Table S2. 1571 genes associated with OS identified in EC  Click here for additional data file
Genes (1465): TRAPPC12 IFT74 MRPL23 CASK APOLD1 DNAH3 WDHD1 CHN1 GGH SIGIRR PPFIA2 SCN9A ZNF227 DNER AFDN TJP3 PLSCR1 HOMEZ SFRP4 IRAG1 STARD4 OSCP1 CATIP NEIL1 IGFBP7 FAM161A UBR7 ALKAL2 MFSD12 DCLRE1B SPATA18 SERINC2 LAMC2 CELF2 TMEM178B DPF1 TMEM266 SSX2IP DPCD TRAPPC5 ABCC5 ZNF286A SLC30A3 BAIAP2L2 RLN2 EVPL KLHL5 RHBDD3 GOLM1 PIGX STAMBP MSH6 LRRC26 NHERF2 CDK2AP2 PYM1 DNMBP NDUFC1 CPNE5 MMP3 PIK3CA HEXIM1 COL12A1 CFAP184 ESRP2 PTX3 RBM47 PARVA ZW10 SLFN11 SALL1 ACAD10 DGKG NUBP1 MYL12A SLC4A5 CKAP2 PDE4D VBP1 MT-ND5 NAXD HLA-DRB5 ZNF76 KIAA1586 DHRS12 TRIM3 POT1 ELAPOR1 TM9SF3 FBXO41 RAC3 RFC1 NBEAL2 DLEC1 ZNF8 MAST1 CTTN NEO1 OCEL1 KCNA6 ELOVL4 SRGAP2C ESCO2 CDC40 HCFC2 CASP10 NUP210 C5AR2 SOX17 ASRGL1 C3orf38 NXPH4 SDF2L1 SH3YL1 GMPS ERCC6L2 PKP3 SRI SCGB2A2 IHH CENPV EXOC6B CHRNB4 CYFIP2 NR6A1 FOXF2 TPT1 IDE OGG1 MAD2L2 RAB42 RNF168 B4GALNT3 CHM GTPBP8 RUBCNL C6orf52 RPL3 CD7 RABGGTA LRRC57 CHD5 ZMAT5 MSC SLC25A12 CENPP PKDCC KCNRG IFT140 SAT1 SYNE4 CEBPZ TXN FER LOXL3 PLA2G2C NBEA STX1A TRIM36 CAPN6 PGLS SLC25A44 TBC1D31 SMIM14 CRYL1 COLEC12 ART5 ITPRIPL1 RAB39B PREX2 AP3B2 TTC23 PANK2 PSIP1 MFN1 FAM131C SAFB2 PRKD3 BBOF1 KRTAP5-1 RAB3IP GLDC PLA2G4F DNAJB13 ZNF69 DISP2 NXPE3 NGFR C19orf67 TCF19 CFAP141 UNG RHBG MAP2K2 ZNF850 PRR5L TMEM106C MT-ND6 ASTE1 CD3E ABCC4 WDR45B MS4A7 DEPTOR DLX3 TULP1 MPP3 DYNLRB2 SRD5A1 PLEKHH1 FNDC1 RNF182 CLTRN SIKE1 USP49 FAM184A CELSR3 CHAC2 KIAA1549L WNT2 TRA2A NPL ANKRD22 TAF8 TMEM144 TPSAB1 MSX1 SERF2 HAUS2 DGLUCY DDN SCRN1 HGD SEMA6C PGR ZNF639 KDELR3 BDH2 UCHL1 SOS2 CDON COL9A3 TBL1XR1 GREB1 GPLD1 ROBO1 GART CDC16 RAB15 CDC25A SLC38A10 ALDH2 SEC61B MRPL41 PCDHGB5 BMX SMIM22 MARCKS TBC1D20 CFAP96 MAK16 SENP2 SP3 DNAL4 OVGP1 UBXN7 SLC39A8 INHBE SLC35B4 KIF5C FAM222A GGTA1 WDR59 MED11 DRC4 KDM4B SLC39A14 TMSB15A CFAP45 PTCD2 RRBP1 NFIC PCSK1 PAMR1 RPL34 B9D2 PRKAR2B HDHD3 DCST2 SLC25A26 CACNA2D2 NOP53 PTPRA TMEM125 SLC23A2 LSG1 GABPB2 NOL4L KCNN4 ENHO DPP9 CIB2 DNAJA2 VLDLR MBD5 IER5L CACNB1 MMS22L NAB1 ANKRD54 CBY1 DCLK1 ITM2C GPR153 NUP205 DHX32 NR2F2 MAP2K5 COQ4 PRKRA ACAA2 IRF2BPL ZHX3 PRELID3A SLC36A1 CABLES2 POLA1 PLLP PCDH10 PRR15 SRD5A3 CPZ MTHFSD TMEM91 EXOG ZNF385C RPL13 GLB1L NUDT9 ITPKA EPHA1 LAD1 ALAD TTBK1 EIF2AK2 ADRA2B TREX2 CD83 PTGDS BRCC3 SLC25A19 CEP85L CLCF1 TRAF1 STAT6 TTC21B NDUFS5 CRACD TLL1 CDK14 CTPS1 HMGXB3 NECAB3 TOP3A KNDC1 TRAF3IP2 NRSN2 PARVG POU5F1B HSPA1L CFAP43 MSH2 MED28 PRMT6 GLYATL2 SCLY CEND1 ZNF831 SAMD11 PDCD10 SCN8A GEMIN2 DENND6B PIERCE1 B4GALT1 MPP2 PTPDC1 PRR5 TMED4 DLX4 WDR93 TOX3 CD36 SPATA17 EEF2 PEX19 ST8SIA4 TINAGL1 ZNF354C DMBX1 MCM6 PDLIM5 GMNN CARD10 DNAAF8 IQCK PITPNC1 LCA5L HELB TMEM150C SIAE IMP3 DRC3 RPS13 STON1 NPIPB13 TTYH2 C17orf67 CHRNB2 ITK SAP18 CD2 KBTBD8 KIF1A PKP4 SUCNR1 STX19 CIB1 PPP2R2C ANAPC1 CDK2 CYP26B1 HSPB1 UPB1 CNTLN FBXO5 GNA14 MT-CO3 HSPA14 KRAS SLC12A5 LSM7 MARVELD3 VWDE PDE3B FNDC5 PHACTR1 TTC8 PGRMC2 GLTP ATP5IF1 CDC7 CAPS PFDN5 ZHX1 FANK1 PHLPP2 SYP EPHB2 SCGB1D2 ACVR2A TMEM50A RASL10B ARMCX3 PNMA2 NSMCE1 NDUFA11 CEP15 TRIM2 PPP1R21 CCL22 RUFY3 CDIN1 C5orf22 LAMTOR5 IGDCC3 FOXA2 SH3GL2 PEX11G TNK1 SNX9 CABP7 FGFR2 OSBPL6 SCAI LRRC46 CIT FN3K GABBR2 IL1A TRAPPC2L LYRM9 ADAP1 PHF11 SSC4D ST7L MT-ND4 PEX5L KLHDC9 HAT1 SEC11A CHRNA3 ZNF683 VKORC1L1 PHTF2 TMEM145 IMMT NEK9 SLC16A1 SLC25A35 ANXA3 SLC47A1 PHOSPHO2 EXOSC2 OXSM BARX1 ARL6IP6 TCN1 TNFSF15 NPNT RAB25 LRCH3 NR1H2 USP43 EPHA10 SLC38A7 ZNF343 SIRPA TFB1M MICAL2 ZNF837 STK31 TTC38 XPNPEP3 KCTD13 SPC25 HDAC3 C8orf88 TSNAXIP1 DPP7 PYROXD2 TST SGSM3 TMEM59L DNAJC4 ROBO3 CLTCL1 SDS CLCN4 EPHB6 TLCD3B MZF1 METTL6 MRPL54 SIX1 NMRK1 TTC31 MT-ND2 MPHOSPH9 KCNC1 DUS1L CELF3 KAT8 RALGAPB LZTS2 SMARCA4 LRRIQ4 FOXD4L1 PWWP2B HMG20B PSD4 CAMK4 CLSPN L3HYPDH TMED10 GPRIN1 BMAL2 LRRC42 GLCE B3GNT8 SEMA4F GPR19 NXNL2 KAZALD1 ERG CCDC102A CCDC191 ASCC1 NTAQ1 KHDRBS3 FAM219A MAPK14 UBXN10 NEB BEND6 NUP155 LGALS1 ARMC3 GFAP BARD1 TNIP1 HEXIM2 NWD1 MSRB2 KCNMB3 MAGI2 GAS2 RGS3 RUMY2 TRIP13 LENG9 MOB3C COG5 PRKAB2 TUBA8 MTIF3 TMEM63A NRIP1 COXFA4L2 UBA2 MCCC1 FKBP2 PRIM2 HLTF PALLD KSR2 ATP6V1C2 LRRC8C ERMN CCT4 DORIP1 NR4A2 SHISAL1 FOXL2 VMAC GPR35 DNAJC18 CELF4 GPR173 DNAJC3 REEP2 SLC36A4 SERPINE2 CACNA2D3 KRT18 RUNDC1 TMEM192 ZRSR2 PRIM1 ADCYAP1R1 HID1 CEACAM1 COQ5 KLHL27 CPE L2HGDH ZNF184 TRADD ADRA2A TBCCD1 GNG3 GMPR PCNA CMTR1 AKAP5 DCP1A GSE1 GLIS2 ERICH3 TNFRSF18 DNAAF4 PRKCE DLGAP3 ZDHHC2 PRKCI OSTF1 C19orf18 TGIF2 BRSK2 TESK2 FIG4 SENP1 RBKS PHF13 STRIP2 CRABP2 FIRRM CFAP276 UBXN2B KLK11 TRERF1 CENPO FBXL8 KISS1 ABHD17A CABCOCO1 SGTB ICE1 ANO1 MPP1 AP1M2 AKAP17A G6PC3 PCDHGA10 SCGB2A1 EPM2A CEP68 CERS6 FANCA INPP5B TMTC1 CHEK1 CDKN2AIP RTN1 TBC1D22B HNMT KIAA1328 ADGRV1 ANXA1 TAF12 TREH MIA CHRNA5 PLAGL2 VIM QSER1 MATN1 EFCAB6 COPS3 ZBTB7C SYN1 HAPLN1 DNAI7 DEK ADAMTS8 ARHGAP28 SERPINA5 ASCC2 OTX1 TRIM67 IFNAR2 MT-CO1 ADGRG3 ARHGEF1 SIPA1L1 CCNE1 XRN2 CXCR2 YJU2B CCR7 RHPN2 EPOP HP1BP3 XKR5 SMCO4 LGI2 ADAM22 OXLD1 WFDC2 ING1 FYTTD1 LRP12 CDK20 SORBS2 SRCIN1 ZNF425 JAKMIP2 CTSW CNKSR1 PAX8 SMC1B STARD7 LRP2BP ILDR1 CCDC40 NUMB CHST13 TNFSF14 DUSP6 DENND1A DUSP2 CREB3L4 ERGIC1 EIF2D DYNC2I1 RANGRF SMARCD3 SPMIP4 S100A11 EZH2 GDF7 CYRIB CIP2A HSDL2 C1QTNF6 CLDN10 AQP6 UST ARFIP2 ZFP91 DNMT3A PDLIM1 MORF4L1 HIC2 ARMC8 PTEN WDR70 CCDC125 SEMA3G LCN2 B3GALT5 ANGEL1 TIMP1 SCN3B TENM2 SGF29 DRC5 TM2D1 SHOX2 DHX57 ACY3 SPIRE2 TDP2 ZNF543 DOHH RAD1 KCNK6 CYB561 TMEM114 EPS8L1 PLIN3 ZNF620 TIGD6 GPR108 MCM8 TRIP4 RAB29 NOG ADCY4 AKR7A2 SALL2 ARHGAP26 AKAP19 ASNS XKR9 ANKFN1 SNAP25 C10orf95 CACNA1B NAA50 EFNB3 NELL2 MEGF11 RTTN PXK YEATS2 BFAR NPAT SAA1 RFC4 ARRDC1 ERBB3 YWHAB S100PBP MRPS10 NCMAP RHBDF1 SSBP2 APOBR CARS2 WDR76 ARL4C ALMS1 MYORG TOMM40L EIF4EBP2 GLS2 LARGE1 MDC1 VRK2 TMEM74B WFIKKN1 SCCPDH RAB17 CRB3 LTB ASB2 ZNHIT2 ALCAM HLA-DMB NCOA1 ESR1 ASB1 TLCD1 MFSD1 PCDHA5 NOL9 AK7 RBX1 GDPGP1 CMPK2 STAC GPN1 VANGL1 EXD3 ADGRB2 RHOBTB1 HPX ERRFI1 SNAP23 SNPH AXIN1 RNF26 SIGLEC1 TMEM121 SUOX POLR2D B4GALNT1 FAM120A FBXO43 STX18 GALNT10 PLPP2 DRAM1 ENKUR C5orf34 MVB12B MCF2L2 OCIAD2 TEP1 BSN FBXO48 OTULIN PRKACB LSM8 POC1B-GALNT4 CXCR3 RBP4 NCBP1 TES IFT43 MEGF6 AQP5 SCAMP5 NRCAM MTHFD2 ZHX1-C8orf76 RPL36AL DNAAF3 LRP8 RRAD TMSB4X BHLHE22 ELAPOR2 GMCL1 WWC1 LAMP3 TMEM41A AKAP7 MT-ND1 ABI2 UCN2 COX4I1 ALPK1 TTI1 ZBTB5 AAK1 CORO1B MORN5 DNAAF1 PLEKHG7 HPS1 COL7A1 PRSS8 PGF OTUD7A ASTL UBQLN4 TSPYL4 ZKSCAN4 NCAPD3 NOP56 VPS54 MAMSTR CLN3 USP53 FKBP5 LZTS1 PPIL6 CPSF4 B4GALT6 C22orf23 ENKD1 SLC35D1 ADD2 SAXO4 KRT8 NAV2 ABCB4 SEZ6 PSEN1 DMXL2 LPGAT1 TOPBP1 PPP1R1A SPDYE3 AVPR2 RASSF9 TLCD5 ORAI3 SUGP2 ANOS1 CDC25B BAZ1B CFAP298 FOXQ1 EEF1AKMT1 GRPEL2 MBOAT2 PLCXD1 CREB5 SOWAHA FUT8 ZDHHC1 KHK WDR53 MCUR1 RNF183 SPTB AZI2 RPS6 TOX2 DUSP9 RAB40B CSNK2A1 RPS6KC1 CEP72 ONECUT3 NHS CDH2 PTPN6 LANCL1 TTLL13 PTMA FAM171B P2RX4 PAIP2B SYVN1 HMGCL HEXA SEPTIN3 RPS6KA3 TPPP3 TEX22 HPS6 PRRG2 SLITRK5 CLEC11A NFKB2 STYXL1 GSTK1 PPP2R2A SHH HACD3 RYR1 NOS2 TMEM237 TOM1 SIGLEC15 SFXN5 PCDH9 CRCP IL32 AGO1 CDKAL1 UNC13A CFAP161 ISLR FZD10 TRIM5 FAM167A MAPT ARFGAP3 RAE1 SENP5 KNTC1 IPO9 HMOX1 ANXA2 HTR1D SLC16A8 PPT2 SANBR PRPSAP1 MT-CO2 RIMS3 CPNE9 RUNDC3A RPRD1B SPDEF LNX1 ASAP1 EGFLAM GNAS PARP16 OTUD6B SLC16A10 XPO5 TEKT4 ASPNAT ZNF213 CCDC146 KCNH2 MPST ACAP2 MYL12B DDX19B CAPNS1 VWA3A SYNGR4 ORC1 TEX264 GLIS3 NANS ATP11B B3GAT2 FAM131A PSD2 CACTIN ZNF625 BBS12 FAU CDK5R1 SLC9A7 PEX3 ARL4D MT-CYB XYLB TMEM260 ASAP3 ELOVL2 PIMREG CFAP73 PLEKHS1 ENTREP1 RET CDKL5 BRME1 NBPF1 CD63 IL20RA URI1 AMDHD1 DPM3 FMNL3 GNAZ CCDC6 TRIM46 PGBD1 ACTL6A CCDC159 CFAP69 ZCCHC3 TTLL10 TMEM215 DACT2 UGT2B7 DNAJC6 STXBP1 MLLT11 CCDC160 FAM110B CNOT7 CEP85 CNIH2 LYG1 TDRD12 AKR1A1 TMOD2 POLH CTBP2 CACNA1E TTL SKP2 FAHD2B MMAA ALDH18A1 FAAH KATNIP FAAP24 TBC1D8 STAC2 TLDC2 LPIN2 ADCY3 TRAPPC6A DPYSL2 GDAP1 LRRN2 SAA2 TNIP2 NRG4 VASH2 RBBP5 C8orf34 WASF1 PHEX NADSYN1 P4HA2 PTP4A3 ZNF318 SIL1 MED12L SLC1A1 RARRES2 ITPK1 FANCE FITM2 CCDC88A CD151 IDNK ORMDL2 NLRC3 SMG7 MCM4 RNF10 LMTK1 RREB1 FGF12 WDR91 RBBP8NL CNGA4 COL17A1 FRMD5 MISO1 BRAF SENP8 CCDC57 ARSD MB21D2 BAALC PICK1 MRPL57 SMDT1 CNDP1 COMMD2 PTGER1 ADA ACADM SLC29A1 DCUN1D1 OTULINL CIMIP2B TMEM200C REEP5 GGT7 KCNJ12 TENT4A HERC5 NOAZFP MMD EIF1B NETO2 TNFRSF13C TMEM151B UGCG CST3 ACAP1 MMP11 RPS6KA1 NUTF2 SRSF8 TMPO PIERCE2 RNF39 APLP1 SSR4 P2RY11 SRPK1 GINS2 INTS7 ACOXL RUBCN RALGPS1 LMTK3 DNAH9 USP7 HS2ST1 SYT11 CPS1 CLDN11 HPDL OPA1 TTPAL ZNF346 TRMT6 SLC38A3 CACNB4 LRRC75A AKIRIN1 TRMT2B FAN1 FKBP15 LYSMD1 TMEM182 PACC1 CFAP65 TUBA4B BCORL1 WSCD1 CHIC2 TNFRSF11B ASH2L TRPM2 BICDL2 ACACB PPIL1 CHST4 TMEM234 FBXO10 NAV1 TAB2 GALE FBXO45 TMEM232 KIF3C ZBTB7A JPH1 TMEM221 CARMIL3 MCOLN3 CLDN3 RNASET2 TSPAN12 CNTN5 PIP4P2 MFSD6 RPL19 DLK2 PPIB KCNK9 GLDN DPY19L1 PALMD SLC7A6 DHRS3 UBASH3A SOX12 DSN1 PLA2G10 NUP153 NRTN TP53 MLPH USP1 TMSB15B SCG2 SDF4 HIF3A ALG2 C1S C2orf68 POLR3F PHC3 OSTC MAP7D2 LIPM PGAP1 RBM28 TCP11L1 SYCE1L ZNF527 YJU2 PPEF1 KRTAP5-9 TOP2B GPR132 CHGB RNF223 RBL1 CDK5RAP3 LRIT3 EPHX4 CHMP2A AQP11 DIPK1A FCGBP LRRN4CL PLP2 DNAJC22 E2F1 TCTN1 VWA3B WDR89 SLC26A2 DTL RIBC1 PPP1R13L ONECUT2 KIF1B DHRS7B SYNGR2 FUT7 BATF HAND2 TTC21A TCFL5 CHODL STK16 CROT MRPS16 AOX1 RAP1GAP2 CAMK1D PRPS1 SAMD8 MAPRE1 KCTD7 TFF3 STAP2 PPT1 DAPK3 MAP6D1 TANC2 TUBB4A GHR EIF2B3 HOXB6 GRIA4 ZFHX4 ZNF688 FRMPD3 KIAA1671 CTF1 SYTL1 YWHAQ CITED4 CD3D ATAD2 CASP2 DCLK2 SFMBT1 POC1B L3MBTL4 MEOX1 KCNT1 ARF1 KLF12 CETN2 DCAF16 S100A13 COPG1 SH3KBP1 MSR1 ROPN1L PFKM FBN3 MGAT4A CDKN2A KRT23 TRPM4 PROSER2 MGAT5B PAX5 KCNAB1

Column: CAM4-7-2601-s004.xlsx-Sheet1-Unnamed_7
Caption: of 0.05. As a result, a total of 1571 OS‐related genes were obtained (Table **S2**)  Table S2. 1571 genes associated with OS identified in EC  Click here for additional data file
Genes (1453): SLC25A35 MGAT5B HLTF TRAPPC2L TSNAXIP1 HMGCL PPEF1 NCMAP PPP2R2C ARF1 PAX5 SLC7A6 C1QTNF6 CREB5 CLEC11A RPRD1B PRPS1 SERPINA5 FCGBP LAMP3 LIPM TMEM215 NEO1 ALCAM DLEC1 ACAP1 FAHD2B SGSM3 IL32 GSE1 DPM3 OTULIN SENP2 GPR108 AKIRIN1 HEXIM1 GDPGP1 EPHB6 MRPL41 CHIC2 CDIN1 SYCE1L NRIP1 ZNF69 ZNF620 RAP1GAP2 TTLL13 ADGRG3 CDKL5 GSTK1 CHRNB2 CD3E PYM1 ITPKA PALLD DCAF16 PANK2 STXBP1 PCDHGA10 GPLD1 TRIM46 RRBP1 ZNF543 KCNJ12 STK31 RUBCNL PLLP IER5L CKAP2 PCSK1 LARGE1 TNK1 HSDL2 G6PC3 CCDC191 DEPTOR TNIP1 CDC16 PTEN MSR1 ROPN1L PPP1R1A ARHGAP28 NELL2 TOM1 RAB3IP SLC25A26 SLC38A7 PHC3 MBOAT2 NEIL1 TUBA4B ZW10 SLC38A10 WFIKKN1 RPL13 STK16 SH3GL2 CCR7 CASK CHST13 STRIP2 NEK9 SLC38A3 MRPL23 PRR5L USP43 KLK11 RPS6 EIF2B3 TCP11L1 ANOS1 VLDLR HPS1 TANC2 HACD3 LZTS1 DDN KIAA1671 CYP26B1 SRSF8 ANKRD22 SDF2L1 MLPH ADCY4 CHMP2A RAE1 ALAD SLC1A1 FOXA2 PTX3 SAA1 ACOXL TINAGL1 PGF YWHAQ ITM2C PXK SEPTIN3 CHODL HDAC3 C10orf95 CSNK2A1 AAK1 RTN1 POU5F1B KAT8 TMSB15B EIF4EBP2 JPH1 ANXA1 DORIP1 SMG7 MYL12A SAMD8 PIMREG FKBP2 GALNT10 TMEM178B SOX17 OSCP1 KCNK6 IPO9 BDH2 CDC25A RABGGTA REEP5 MSC CDKN2A ZNF683 BMAL2 EPHA10 IL1A LNX1 BRCC3 KIF1A OPA1 PHEX UPB1 CCDC146 CELF3 HSPA1L TBCCD1 NPAT NUBP1 MIA GGT7 WDR53 KCNAB1 SLC4A5 NADSYN1 NAXD CIP2A RALGAPB FKBP5 WWC1 SLITRK5 IRAG1 NUP205 PTCD2 SCGB1D2 TOX3 YJU2 ZNF850 WASF1 RHBDF1 CENPO PPP2R2A DLX3 NOP56 HEXA BAZ1B TTI1 SEC61B C5orf22 NMRK1 C19orf67 ALG2 SFXN5 PGAP1 AQP5 SSC4D TDRD12 NDUFC1 NDUFS5 HSPB1 RHBG AVPR2 TLDC2 SPMIP4 SPDEF NUMB UCHL1 CABP7 CD3D SAFB2 IGDCC3 PCDHGB5 MATN1 TMEM114 CASP2 ORAI3 SMIM14 SNPH CMPK2 ASRGL1 ARHGEF1 KIAA1586 CRACD JAKMIP2 C22orf23 TREX2 MCM6 PSD2 FBXO43 TNFRSF11B PLP2 STAP2 GPR35 AQP6 EIF1B TRMT6 ADAP1 COQ5 ELOVL4 UBA2 ARMCX3 SERINC2 DNAJA2 SEMA4F BEND6 RNF223 SLC25A19 AKR1A1 PPT1 USP53 ABI2 STYXL1 NUTF2 CPSF4 TLCD1 UBXN2B CCDC88A IGFBP7 KHDRBS3 HERC5 HMOX1 RUFY3 CRABP2 MMS22L DAPK3 OCIAD2 DPP9 RYR1 GINS2 CPZ PEX19 DHX32 TP53 PTPDC1 FKBP15 RAB17 GNG3 FER L3MBTL4 GLIS3 TMEM150C ZNF688 SOWAHA MEGF6 CHD5 BATF POLR2D STX19 NR2F2 LPIN2 NGFR COMMD2 CNTN5 STAT6 TRPM2 RNF39 CCDC125 CCDC159 DNAJC18 SIKE1 PDLIM1 SSR4 ARSD GABPB2 TCFL5 CNTLN B3GAT2 MAMSTR SIL1 ZNF227 SALL1 VASH2 MPHOSPH9 SHH AKAP17A TEX264 PHLPP2 B3GALT5 ERGIC1 POT1 DDX19B ACACB RTTN AQP11 DTL ANXA2 ZBTB7A TBL1XR1 UBASH3A SLC35B4 LANCL1 MPST AKAP7 SLC16A10 RBM47 CHN1 SIX1 SEMA6C STARD7 POC1B-GALNT4 SLC26A2 VMAC PSIP1 CLTRN CCNE1 MCCC1 NUP155 CEP15 PRIM2 FANCA CNDP1 TRIM67 C6orf52 SORBS2 FAN1 ARMC3 MAP2K5 CDK5RAP3 TTC21A ASAP1 FITM2 NRCAM FBXO45 AKAP19 NR6A1 VWA3A HTR1D OSBPL6 SANBR MTIF3 CCDC57 DNAAF1 ASTE1 BAIAP2L2 NPIPB13 RHPN2 KIF1B FAM184A CDON MED28 P2RX4 DSN1 FAAH TMEM106C EEF2 CEP72 SPTB PHTF2 SEC11A COX4I1 NDUFA11 TUBB4A CD151 RBKS OTUD6B CD2 FAM161A PHOSPHO2 LMTK3 GEMIN2 ANKFN1 HSPA14 PLEKHH1 POC1B GNAS TMEM237 METTL6 MICAL2 BARD1 OTX1 OTUD7A ZHX1 OGG1 CFAP96 FAM131C CACTIN GHR SEMA3G KCNN4 PCDHA5 RAB42 KRT23 KRAS DCLRE1B CETN2 MGAT4A CABCOCO1 CAMK4 CENPV TRA2A B4GALT1 SLC12A5 C8orf88 ALKAL2 PIP4P2 ADGRV1 CNGA4 PTPN6 SLC16A1 SLC25A44 PFKM ZNF354C FAAP24 TPT1 CRCP ATP5IF1 TXN AZI2 PKP3 FAM120A SENP8 CCDC160 HMG20B TMEM232 ARL4D NPNT ORMDL2 CBY1 ESCO2 TMEM266 CELSR3 TOX2 CDC25B PRRG2 GLIS2 RPS6KA3 CACNA1E BCORL1 CAPS CNKSR1 UGT2B7 LAD1 TES VIM GALE RFC1 CARD10 MCOLN3 HIF3A PRKACB MSRB2 SUGP2 TRAPPC5 HPS6 FIG4 RPS13 LZTS2 NLRC3 PLPP2 CLTCL1 PYROXD2 TMEM121 APOLD1 TCF19 SLC36A4 L2HGDH GALNT8 SRPK1 SYP MPP1 CABLES2 RLN2 ZNF213 PRKD3 DNAJB13 TMTC1 SLC39A8 TTC21B DLX4 ZNF837 TBC1D20 UBXN10 CEP85L NBEA NAB1 GART SCN3B MMD QSER1 SCN8A MYORG PHACTR1 TST SCAMP5 ZBTB7C NCAPD3 DNAH9 CPNE9 BICDL2 NRTN CHAC2 OSTC SLC47A1 CLN3 SSBP2 RBP4 KNDC1 CHRNA5 ADAM22 ZMAT5 CACNA2D2 STX18 RBM28 GLTP STAC HLA-DRB5 FYTTD1 SCAI KCNT1 ERCC6L2 DLK2 LRCH3 GLYATL2 TFB1M RNF183 SIGIRR CDC40 PROSER2 KCNK9 TSPAN12 ENKUR BRAF GGH SLFN11 PTGER1 TRIM36 CDH2 KCNH2 DCP1A HAUS2 NTAQ1 INHBE PARP16 INPP5B PCNA PPP1R21 TOP3A TTLL10 CAPNS1 TMEM234 FAM110B CERS6 NBPF1 LRIT3 HMGXB3 WDR91 TMEM50A SMARCA4 RPL36AL PAIP2B ZKSCAN4 TNIP2 BMX RPL3 COPG1 PKDCC RIMS3 IFT74 UCN2 TMEM125 FGFR2 LPGAT1 PFDN5 ZNF318 WFDC2 DNAAF3 RBBP5 SIPA1L1 YEATS2 S100PBP STX1A KIF5C ZHX3 LCN2 ERRFI1 RUNDC3A ASCC1 ARL6IP6 ATP6V1C2 DMXL2 SMCO4 HLA-DMB ITPK1 CCDC6 CENPP MOB3C WSCD1 OTULINL TM2D1 COQ4 ADAMTS8 KNTC1 SYT11 SOS2 TMEM200C FMNL3 KSR2 CITED4 ANGEL1 CFAP161 GNAZ SCG2 VBP1 RIBC1 PPIL6 HNMT RET UGCG RPS6KC1 GABBR2 LRRC42 GDF7 TMED4 SLC39A14 SNAP23 PTGDS SFMBT1 P4HA2 TAF8 EFNB3 SIGLEC1 MFSD12 NPL ZFHX4 PARVA SLC29A1 NOP53 ASCC2 PRMT6 COL12A1 PREX2 TRIP4 MAST1 HCFC2 GLDN ASB1 TFF3 ROBO3 SLC25A12 BRME1 CROT CYRIB STAMBP RNASET2 IDE LAMC2 SEZ6 RREB1 FOXL2 ZNF346 NAV2 SCCPDH DUSP9 RRAD CCDC40 TLCD3B PIERCE2 RAB39B TCTN1 SIAE MFSD6 KDM4B EXOC6B MTHFD2 CEP68 SERPINE2 TMOD2 RNF182 HOXB6 TTPAL PEX3 GAS2 B4GALNT1 TULP1 UBXN7 MVB12B MRPS16 SYNE4 CARS2 SHISAL1 GMCL1 SH3KBP1 CACNB1 CACNA2D3 SRI GMPR SLC16A8 FOXQ1 CORO1B ZCCHC3 SNX9 PRKAR2B S100A13 BARX1 DYNC2I1 EPHB2 DOHH TIGD6 BFAR SPIRE2 HDHD3 ZHX1-C8orf76 SAT1 GLS2 CHST4 APOBR DUS1L DPY19L1 MMP11 C5orf34 RPL19 ENKD1 CDKAL1 CDC7 COL9A3 TEKT4 TENT4A XKR5 TAB2 AOX1 COL7A1 FAM131A C8orf34 TTC23 MCM4 ART5 CLDN11 TOP2B CARMIL3 ARHGAP26 XRN2 LYG1 FBXO41 ARL4C FAM222A DRC4 MARCKS STARD4 SRGAP2C GFAP SIGLEC15 BRSK2 HGD SCGB2A1 ASH2L SFRP4 B4GALNT3 LRRC75A ITPRIPL1 DENND1A LRRN4CL TGIF2 LGALS1 LRRIQ4 ASPNAT TOMM40L CHM AK7 CEBPZ CPNE5 TCN1 EPS8L1 TUBA8 GREB1 MAGI2 TNFSF14 RAB25 DRC5 KRT8 CIMIP2B GPN1 MORN5 CMTR1 C19orf18 NHERF2 KISS1 CDKN2AIP MED11 MYL12B PEX11G SP3 CXCR3 TTC31 KIAA1328 FAU KBTBD8 CFAP141 USP7 TMSB4X TAF12 POLH LTB WDR89 ZNF527 MCF2L2 EXOG NANS PLAGL2 WDR45B LYSMD1 PPIL1 CLSPN CAPN6 GLDC HAPLN1 VPS54 GRIA4 B9D2 LSM7 SSX2IP DLGAP3 ADRA2B RUNDC1 FGF12 MSX1 OVGP1 NHS TMSB15A ADD2 MFSD1 S100A11 PDE3B GTPBP8 RNF168 MEGF11 BSN CFAP43 DUSP6 SMDT1 NRSN2 RHOBTB1 WDR76 B4GALT6 COXFA4L2 VWDE ADCYAP1R1 DPYSL2 REEP2 ZNF343 PCDH10 TRMT2B DPCD PHF11 MBD5 LRP2BP ARRDC1 TOPBP1 TMED10 TRIM3 TBC1D22B HID1 TRIP13 ACADM IDNK PRELID3A UBQLN4 ASAP3 DACT2 VANGL1 BHLHE22 SAMD11 PRKCI ADCY3 CNOT7 PGLS CDK5R1 ZFP91 PICK1 NAA50 MRPL57 CIB1 CD83 TJP3 LENG9 CELF2 CAMK1D FRMPD3 TTYH2 PSEN1 GGTA1 CCT4 GMNN PTP4A3 PRKCE SAA2 LAMTOR5 SOX12 TMEM221 CFAP73 HS2ST1 MRPS10 TRERF1 TEX22 MSH6 ANKRD54 ITK FAM219A CIB2 LRRN2 YJU2B KRTAP5-9 C3orf38 RUBCN FNDC1 CPS1 SMIM22 TIMP1 TTBK1 ELAPOR1 DNAJC6 PIERCE1 EIF2AK2 FAM171B EPHA1 SDF4 PGBD1 ISLR CCDC102A PLCXD1 KCNC1 HP1BP3 NUP210 PLA2G10 RUMY2 CFAP45 PGR DNER ABCC5 FBXL8 PTPRA MARVELD3 RPS6KA1 PTMA DNAAF4 ENTREP1 DNAI7 EPOP CDK20 IQCK KLHL27 SRD5A3 CLDN10 MAP6D1 SIRPA DNAJC3 APLP1 ZBTB5 CFAP69 FIRRM PAMR1 TRIM5 URI1 DHRS12 CD36 LRP8 SLC35D1 ROBO1 RHBDD3 CD63 PALMD XPO5 POLR3F EXOSC2 FRMD5 CD7 ESRP2 AFDN PLEKHG7 HEXIM2 ZNF184 GPRIN1 LRRC46 BBOF1 TPSAB1 CATIP COL17A1 PIK3CA C2orf68 ASNS ACAP2 XYLB KCTD7 ZDHHC2 PRPSAP1 ERBB3 LGI2 GLB1L AMDHD1 SYTL1 ING1 ABCB4 CHEK1 TNFSF15 NCOA1 LRRC8C DEK CLCN4 KRTAP5-1 PRKRA FBXO48 GPR173 NXPH4 CHGB VRK2 ABHD17A EXD3 SLC30A3 CRYL1 EGFLAM PRR15 COG5 MLLT11 AP3B2 NEB ADGRB2 NOS2 MAPK14 CRB3 RNF26 SCN9A CEACAM1 HPDL ONECUT3 ENHO NRG4 COLEC12 ZRSR2 DUSP2 CYB561 SMARCD3 AKR7A2 PDCD10 MMP3 ZNF831 ALPK1 STON1 NUDT9 MED12L USP49 KCTD13 PPT2 TMEM74B GLCE TMEM182 CDK14 ANAPC1 ATP11B PLEKHS1 MFN1 PLIN3 IMMT CTSW LRRC57 LRRC26 ERMN FAM167A FUT8 PRSS8 CEP85 CDK2AP2 XPNPEP3 CDK2 RAB40B PRR5 IL20RA TTL P2RY11 KCNMB3 ZDHHC1 PARVG NFIC KIAA1549L MAK16 SENP1 SUCNR1 MISO1 ERICH3 L3HYPDH DYNLRB2 ASTL STAC2 DCST2 ZNF76 ZNF425 SHOX2 EVPL SCRN1 ADA PPP1R13L ARFGAP3 TRPM4 WNT2 NECAB3 MAPT TRAF3IP2 ILDR1 MB21D2 MSH2 EFCAB6 IRF2BPL MCUR1 SYNGR4 SPDYE3 KLHDC9 KCNRG INTS7 PKP4 ACVR2A TMEM145 UNG DENND6B TRAPPC6A ORC1 NETO2 MAPRE1 OSTF1 TLCD5 MAD2L2 ST8SIA4 ZNF385C ELOVL2 PLSCR1 CASP10 TMEM91 RGS3 DISP2 CTPS1 MORF4L1 CREB3L4 ZNF625 RANGRF NSMCE1 E2F1 IHH EPM2A TMEM63A DRC3 FANK1 MMAA HPX DNMBP SH3YL1 CFAP65 RFC4 PPIB AXIN1 CEND1 ZNF639 DNAL4 VWA3B DPP7 DNAJC4 GDAP1 TMEM41A TRAPPC12 GRPEL2 TRAF1 KIF3C FN3K LYRM9 SENP5 TTC38 CFAP184 C1S ASB2 FZD10 TDP2 WDR59 PNMA2 GPR132 ZNF286A CFAP276 RNF10 LMTK1 ONECUT2 CTF1 KLHL5 CACNA1B PDLIM5 CTBP2 MPP3 SPATA17 TPPP3 LCA5L RPL34 TMEM59L CACNB4 UST ACAA2 RASL10B CYFIP2 NCBP1 GNA14 DGKG ESR1 MZF1 FOXD4L1 OCEL1 MAP2K2 PGRMC2 SRCIN1 HELB SCGB2A2 TNFRSF13C HIC2 CIT TREH MTHFSD SCLY ALDH18A1 SALL2 C17orf67 KAZALD1 SAP18 CHRNB4 ANO1 TESK2 EPHX4 NOL4L ALDH2 DHX57 GMPS LRP12 EEF1AKMT1 SGF29 SGTB SPC25 DNAH3 CLCF1 MCM8 ALMS1 TSPYL4 TM9SF3 NWD1 DCLK1 MEOX1 BAALC ARMC8 DNMT3A KATNIP ACTL6A SAXO4 TMEM144 LSG1 EZH2 RAC3 TMEM151B CNIH2 KDELR3 CCL22 MDC1 POLA1 ACAD10 ARFIP2 RBL1 NR1H2 FNDC5 PPFIA2 SYNGR2 RAD1 TMEM192 OXLD1 NFKB2 MRPL54 DHRS7B TBC1D8 ANXA3 TMPO DIPK1A DNAAF8 GPR19 DMBX1 PAX8 MS4A7 DRAM1 ABCC4 NAV1 FOXF2 FBXO5 PACC1 MAP7D2 KLF12 SLC9A7 HAT1 UNC13A BBS12 HAND2 PWWP2B ERG CFAP298 SERF2 WDR70 RAB15 UBR7 RAB29 MPP2 SPATA18 FANCE DHRS3 TRADD ACY3 YWHAB FBN3 RARRES2 TBC1D31 TENM2 PSD4 SNAP25 PLA2G4F SLC36A1 LSM8 WDHD1 CHRNA3 ELAPOR2 FBXO10 TEP1 EIF2D TTC8 SYN1 PDE4D GOLM1 C5AR2 RBX1 CXCR2 PEX5L AP1M2 TLL1 FUT7 GPR153 RALGPS1 ZNF8 NOG COPS3 ZNHIT2 NOAZFP PCDH9 DCLK2 OXSM TMEM260 SLC23A2 DPF1 SMC1B PHF13 NUP153 NOL9 CPE AGO1 IFT140 ADRA2A ATAD2 KRT18 CLDN3 CTTN SUOX XKR9 NXPE3 CST3 SDS PRIM1 WDR93 IFT43 ST7L USP1 PRKAB2 NBEAL2 IFNAR2 SRD5A1 SKP2 TRIM2 PIGX SYVN1 B3GNT8 VKORC1L1 DGLUCY NXNL2 KHK DCUN1D1 RASSF9 RBBP8NL LOXL3 IMP3 PITPNC1 DNAJC22 AKAP5 TNFRSF18 ICE1 CELF4
